Paper: PMC6802015
Source: Rummagene, which extracts columns of genes from supplementary tables. Genes are given as human symbols even where the study used another organism, and not in the table's order.

Column: ECE3-9-11406-s001.docx-3-haplotype
Caption: amounting to a sample size of 174 and 136 individuals, respectively (Figure 1, Table **S1**)  Click here for additional data file
Genes (12): C12orf57, C2, C3, C4A, C5, C6, C7, C9, H1-0, HMX1, HSPB8, RLN2
